Paper: PMC2992493
Source: Rummagene, which extracts columns of genes from supplementary tables. Genes are given as human symbols even where the study used another organism, and not in the table's order.

Column: 1471-2377-10-113.nxml--Chemokine_receptor-positive_cells
Genes (5): CCR3, CCR5, CD4, CD8A, CXCR3
